Paper: PMC2988724
Source: Rummagene, which extracts columns of genes from supplementary tables. Genes are given as human symbols even where the study used another organism, and not in the table's order.

Column: 1756-9966-29-144.nxml--Gene_symbol; 1756-9966-29-144.nxml--Gene
Caption: with a CtCV% of 5.12%, which supports the NormFinder result. GUSB (5.5%) and HPRT1 (6.0**4**)  Ranking and best combination of reference genes determined by geNorm, NormFinder and CtCV%RPLP0TBPGUSBPOLR2AIPO8GAPDHPPIAHPRT1IPO8/PPIA
Genes (15): ACTB, B2M, GAPDH, GUSB, HMBS, HPRT1, IPO8, PGK1, POLR2A, PPIA, RPLP0, TBP, TFRC, UBC, YWHAZ

Column: 1756-9966-29-144.nxml--GeNorm
Genes (8): GAPDH, GUSB, HMBS, HPRT1, IPO8, PGK1, PPIA, RPLP0

Column: 1756-9966-29-144.nxml--NormFinder
Genes (8): GAPDH, GUSB, HPRT1, IPO8, POLR2A, PPIA, RPLP0, TBP
